Paper: PMC13772739
Gene lists read by software from the paper's tables and supplementary files (Rummagene). Names were converted to human gene symbols, whatever the organism studied; row order is not kept.

Column: jp6c04599_si_001.pdf-1-S18
Genes (8): RPS23, RPS19, RPS20, RPS21, RPS25, RPS26, RPS24, RPS27
